Paper: PMC10093421
Gene lists read by software from the paper's tables and supplementary files (Rummagene). Names were converted to human gene symbols, whatever the organism studied; row order is not kept.

Column: ntnov07p0299.nxml--Primer
Caption: PCR assay was performed as previously described **1**  Primers of PCRCollagen-1SRYβ-actinAFPALBCK-18HNF4αA1ATCYP1A1HGFTGFβ1FGFMMP-9αSMAIL-6TNF-αIL-10SOD1GADPH
Genes (10): AFP ALB CYP1A1 HGF IL10 IL6 KRT18 SERPINA1 SOD1 SRY
